Paper: PMC11617870
Source: Rummagene, which extracts columns of genes from supplementary tables. Genes are given as human symbols even where the study used another organism, and not in the table's order.

Column: mmc4.xlsx-Table_S2-Table_S3_Variants_which_were_reported_as_the_result_of_the_Cerebral_Palsy_Spectrum_Disorders_Panel_performed_by_Invitae_in_2022
Genes (6): SON SPG11 GALC ADNP LAMA2 SCN3A
